Paper: PMC11531662
Gene lists read by software from the paper's tables and supplementary files (Rummagene). Names were converted to human gene symbols, whatever the organism studied; row order is not kept.

Column: NIHMS2025346-supplement-MMC3.xlsx-Pf20SPP1_10_15_Kda_all-Gene_Symbol
Genes (136): RBM46 EEF1A2 FLG2 DSP HPRT1 HBQ1 HNRNPA1L2 SPTA1 PSMA1 PRDX2 LTN1 PARS2 PSMA2 GMPR2 SPTB JUP ANK1 RPL36A GSR KRT78 TRO CADPS RTEL1 HBG2 KRT72 MAGIX KRT2 SLC4A1 PSMA8 GARIN5B CCDC146 S100A8 TMEM167A TANC1 CAT GSDMA AK1 PRTN3 CASP14 UBA52 ACTB CORO1B KRT5 SRP14 NIF3L1 PSMA3 EPB41 RAP2A H2BC21 KIF1B ARCN1 VPS35L LSM1 MTAP HSP90AA1 S100A9 HPD RPL10A HBB TADA2B PSMA6 LSM3 ARG1 COL1A1 RIC1 SELENBP1 H2BC18 CD80 ADD2 KRT9 APOC3 RPS11 PCLO PNP CTSD VIM NME1 RPL37A EPB42 PRG2 SRP54 KRT14 HBZ GAPDH FLNA SKIC2 KRT1 KRT10 TMPRSS11D PKP1 CFAP43 FABP5 PSMB3 CA1 KRT6C STARD9 NAXD ENTREP2 S100A4 KRI1 HBG1 PSMA4 H2AC20 CMPK1 SEC24A SLC2A1 KRT16 SORL1 ADD1 PHF2 UTP20 HRNR OAT IFITM2 SERPINB12 HPS1 IFT140 MAPK1IP1L CDSN RAP2B VPS13A CSTA TMEM14C EIF2S3 DSG1 LYZ DSC1 EPX HBE1 EIF5AL1 ALB HBD RAP1B PSMB1 PSMA5 SERPINC1

Column: NIHMS2025346-supplement-MMC3.xlsx-Pf20SPP1_10_15KDa_20S_sub_only-Gene_Symbol
Genes (13): HBE1 PSMA3 HBD PSMB3 HBG2 PSMA1 HBB PSMA5 PSMA6 PSMA4 PSMA2 PSMB1 HBG1

Column: NIHMS2025346-supplement-MMC3.xlsx-Pf20SPP1_20-30KDa_all-Gene_Symbol
Genes (441): GMPR TARS1 PIP4K2A NPIPA2 NBAS RAB5B STOM LGALSL RAP1B HNRNPC PREP EIF5AL1 RPL31 HSD17B11 EEF1D C2CD2 P4HB PLA2G4B PARS2 SFN PSMB4 UTRN KRT33A RPSA RPL11 GDI2 KRT82 USP5 CDSN LSM1 QARS1 PLD3 KRT83 HNRNPH1 XPOT HSD17B12 SELENBP1 HBB DUSP12 FLNA ZNF800 RACK1 RPL12 DDX39A PRDX6 RAB21 KRT71 EEF1G MAL2 CTF1 SLC6A1 SYNCRIP KDELR1 LTF FBLL1 MPP1 ALDH9A1 TBC1D9B RAP2A GABARAPL2 ALAD PNP SLC9B2 NCCRP1 CNIH4 RAC1 LGALS3 VPS35 HSPA9 JUP MDH2 EIF6 HSPB8 VCL HSPA8 EZR GNB1 TUBB3 EIF2S3 PRTN3 RPL10A CDC42 RTN3 KRT35 ENO3 RPS8 TMOD1 VN1R2 CA1 ARF3 ECM1 DSP KRT75 PLP2 RTCB SCFD1 H1-5 CCT6B GLIPR2 SUN2 DKC1 RNASE2 PGK2 RPL22 HEPHL1 HSPA5 RAB5C DPP9 PDCD6IP PSMA2 LYZ HAGH CAPN1 CLDN6 RPL4 S100A8 MGST3 PURA KRT16 EIF3K ARPC3 LRRC15 EPB41 BLMH H2BC21 RAB11A PRPS1 KRT23 ANP32A PABPC1 RAB6B EIF4A1 LMNB1 KRT6C H2BC18 PSMB6 SERPINB12 RPL23 RPS20 KMT2D ANXA2 AZU1 POGLUT3 SLC4A1 PSMA3 SRSF3 RPL23A COL17A1 RPL5 SRP54 ACP3 DUSP14 PSMB2 REEP5 TKT ATP6V1B2 PSMD2 CA2 PAFAH1B2 TUBA1A HNRNPA2B1 SHMT2 LDHB TMPRSS11D SF3B3 SPRY4 SPTBN2 MTAP PCBP1 KRT77 RPLP1 SUB1 DSG1 PSMA7 RPS26 RAP2B KRT31 CFAP20 KRT14 FTL KHSRP CLIC1 NGEF DSC3 NOP56 PSMA6 RPL6 HNRNPA3 PCBP2 RPIA RFX4 KRT6B VCP OLA1 TXNRD1 HNRNPH3 PKM PSMD1 ADD1 SPC25 KPNB1 HBD RPS3 KRT9 HNRNPK SLC2A1 SERPINB5 DLST CCT8 RPS17 EMP1 PES1 H2AC20 GSS LAP3 GARS1 ASPRV1 RPS13 RPS6 PSMA1 PCLO TRAPPC5 ATP5F1A GAN ANK1 CCT2 MACROH2A1 ZNF777 RPS19 RPL30 CHAC1 TUBB COQ9 TMED10 ARCN1 KRT5 YWHAE PPP2CB DERL1 FLOT1 RPS10 CTSD RPL28 ARL3 VDAC1 LAMTOR1 CLTC DCD AHCY HSPB1 CTSG SEPTIN14 WDR12 HSP90AA1 SBSN FPGT ATP5F1B ARF6 LSM4 RPL7A SPTB FABP7 RPL13 EIF3A ALDH1A3 NFATC2IP ASAP2 PFN1 RDH11 SPTAN1 OTUB2 H1-0 FLOT2 FH FLG2 RPS24 DHRS11 ERH YWHAB AKAP9 HNRNPA1 PDZD2 FGFR2 RAB8A PLSCR4 MED6 PSMB5 KRT85 DERA GYPC HRNR PLCD1 H2AC21 TMEM33 PSMA4 RPS4X RPS7 GCN1 ACTBL2 RPS28 DNASE1L2 RUNX3 MINPP1 HPD ARG1 RNASEH2C ETFA TUBB2B PASK EIF3F RPLP0 SPTA1 HSP90AB1 RTN4 APOC3 RETREG3 DNAAF1 H1-3 RPS2 SMARCA5 RPL24 KRT10 NECTIN4 PAFAH1B3 RPS18 CSNK1A1L ANXA1 KRT84 RPS12 RPS25 PSPH CENPU RPS15A CRYBG2 ACTN1 HARS1 PSMA5 BLVRB PSMB1 KRT33B NRAS CISD2 PIP PLEC FRMPD3 GSDMA ALB LMNA EPB42 PI4K2A SDHB PKP3 S100A2 RAB2A RPS14 AZGP1 HSPA1L KRT7 CRNKL1 UBA52 THUMPD3 SLC22A13 CTNNB1 VSIG8 HBG1 ATG9A DZIP1 SERPINC1 PPIA LDHA RRAGC PYCR3 RPS9 HMGB1 SARS1 EEF2 TGM3 OAT PXMP4 AQP1 USP13 LAMP2 RAB14 RPL7 SLC25A5 RPL8 CCT4 PSAT1 PSMB3 RPL15 CAT SLC29A1 PRDX2 PTBP1 PGAM1 PABPC4 KRT36 RAB1A SLC2A5 CYB5R3 KRT2 KRT78 TRAP1 PPP2R1B NME2 DSG4 AHNAK EFHD1 RPLP2 EEF1A1 TUBA4A EPS8 KRT17 ITGA2B RPL27A TGM1 GAPDH EIF3L APOA1 PKP1 CD80 SLC1A5 KRT1 NDRG1 ELANE RPS3A RAB7A ADD2 NACA NUP210 ETF1 RARS1 KRT80 AK1 H2AC6 ACTB RPL18 VPS35L TADA2B TXN RAN

Column: NIHMS2025346-supplement-MMC3.xlsx-Pf20SPP1_20_30KDa_20S_sub_only-Gene_Symbol
Genes (13): PSMA5 PSMB2 PSMB5 PSMA3 PSMB3 PSMB1 PSMA6 PSMA7 PSMA2 PSMA1 PSMB6 PSMB4 PSMA4

Column: NIHMS2025346-supplement-MMC3.xlsx-Pf20SPP2_pooled_GF_all-Gene_Symbol
Genes (261): RAB10 DDB2 HP CTNNA1 GGCT FLNA MDH2 SPRR1A MPC1L LSM3 GUF1 CLASP1 GOT2 KRT6A POF1B PEBP1 CFL1 DDX52 C4A RPS27A ALOXE3 S100A8 HSPD1 ARG1 SERPINB5 CSTA SLFN14 VCP STOM TUBB4B DMBT1 ALDOC CAT AP2B1 ASPRV1 KRT9 ANXA2 RPS3 KRT5 AHNAK LDHB KRT80 CALML3 PRDX2 KRT3 TADA2B ECM1 OAT CAPN1 PIWIL1 DSP CYB5R3 NCCRP1 TRAF3IP2 ACTR1B KRT78 KRT17 PREX2 LYZ HBB PURA ALB ISYNA1 IDE ENO1 AMY1A MYH14 PSMA2 UGP2 ARHGAP17 GAPDH EPPK1 SFN SLC4A1 RAP2A FABP5 ABCA7 ITGAV FLG2 RPL10A PIP SHOC2 ALDOA EVPL PIP4K2A KRT10 RAB2A PPIA SNCG RPS12 CCT6A PPL PDE8A EIF3A RPLP2 ATP5F1B HRNR PFN1 SPTB CLTC VPS26A RAB5A PSMB2 PSMB4 IFI16 ZNF148 A2M NOP53 KRT14 ALDH9A1 ITGA2B PSMA5 ARCN1 MPP1 SETD3 RPS3A GSDMA RTCB MTAP CCL4 CORO2A TGM1 PSMB3 GSTP1 TCP1 CAND1 ZNF485 PKP1 RAB7A S100A9 PARS2 FGD4 CCT5 RPL7 HSPA1B AZGP1 GSN KRT73 H2BC12 CCT4 NPEPPS YOD1 SLC6A1 KRT2 CALML5 FASN FLG DSG1 TRIM29 PCBP2 RNF20 SDR16C5 MYO5A EEF2 KRT16 SDR9C7 RPLP1 KPLCE TPI1 TMOD1 TUBB3 GYPC TUBA1B DSC3 PSMD2 PPCDC TMT1A CEP350 ALAD SPTA1 EPB42 KRT1 SELENBP1 CCT8 PKM HSP90AB1 HSPA6 CDSN PSMA3 PLS3 EEF1G ARHGAP18 ANK1 MUC3A SIPA1L1 HARS1 CASP14 ACTN4 CACNA1E YWHAZ PKP3 NPM1 GSR LDHA HSPB1 CEP89 NME1 BKGD LMNA DSC1 GOLGA4 PSAPL1 NUP205 TGM3 S100A11 KRT77 PSMB5 HBD AK1 EIF5AL1 CAPG RPS2 APEH APOC3 HSPA5 NBEA GAPVD1 TBC1D13 MDH1 LSAMP PSMB1 SBSN PSMA1 KPRP SASS6 JUP LORICRIN ACTB RAB5C PSMA6 GLUD1 DPP9 CTSD ANXA1 DCD ITGAM STAT2 ZEB2 HNRNPK PLIN1 BLMH RPSA PSMA4 EEF1A2 CLIC1 HSPA8 PSMA7 EPB41 GMPR SLC2A1 CRNKL1 FLNB PGAM1 SPRR2G ADD1 MED6 LGALS3 ADD2 EIF4A2 MYH7B RHAG

Column: NIHMS2025346-supplement-MMC3.xlsx-Pf20SPP2_pooled_GF_20S_only-Gene_Symbol
Genes (6): PSMB1 PSMA6 PSMB3 PSMB5 PSMB4 PSMB2
